Paper: PMC3365400
Gene lists read by software from the paper's tables and supplementary files (Rummagene). Names were converted to human gene symbols, whatever the organism studied; row order is not kept.

Column: 13148_2011_Article_50.nxml--Abbreviation
Caption: by inhibiting HDAC activity. The ability of various HDACis such as LBH589 (Panobinostat, Novartis), ITF**2**  List of genes in which altered expression can lead to epigenetic deregulation in MPNsTET2ASXL1EZH2IDH1/2IKZF1JAK2V617FPRMT5
Genes (5): EZH2 PRMT5 IKZF1 ASXL1 TET2
